Gene lists read by software from the paper's tables and supplementary files (Rummagene). Names were converted to human gene symbols, whatever the organism studied; row order is not kept.

Genes (26): CAAP1 CDC37L1 CHD9 CPEB3 CREBRF DAZAP2 ETNK1 GLIPR1 GOLGA4 KCNN3 KPNA3 PAFAH1B1 PAX5 RASGEF1B SEMA6D SETD3 SLC24A2 SLC25A36 SLC39A10 SNX16 SORT1 SREK1 SRP72 TBL1XR1 TRIP11 ZBTB20
Column: IANN_57_2567609.nxml-Table_3-Unnamed_0

Genes (28): ARMC8 CAAP1 CDC37L1 CHD9 CPEB3 CREBRF DAZAP2 ETNK1 GABRA4 GLIPR1 GOLGA4 KCNN3 KPNA3 PAFAH1B1 PAX5 RASGEF1B SEMA6D SETD3 SLC24A2 SLC25A36 SLC39A10 SNX16 SORT1 SREK1 SRP72 TBL1XR1 TRIP11 ZBTB20
Column: IANN_57_2567609.nxml-Table_3-Symbol

Genes (211): ABHD2 ABL2 ACSL4 ACTR1A ACVR2B ADAM10 ADAMTS3 ADAMTS5 ADAMTS6 AK4 AMMECR1 ANKIB1 AP1S3 APP ARMC8 ATXN1L AVL9 BCL11B BRWD1 BTG2 CAAP1 CACNB4 CARNMT1 CCNT2 CDC37L1 CDC42SE2 CHD9 CHIC1 CMTM4 CNOT6L CPEB2 CPEB3 CPSF6 CREBRF CYB561D1 DAZAP2 DCUN1D1 DENND6A DIXDC1 DLGAP1 DMTF1 DPP8 E2F3 E2F7 EIF5A2 ELAVL2 ELK4 ELL2 EPHA7 EPHB2 ETNK1 EZH1 FAM199X FAM91A1 FAT4 FBXO33 FNDC3B FRS2 GABRA1 GLCE GOLGA1 GOLGA4 GRB10 GXYLT1 HIPK2 HIPK3 HS3ST5 HTR2A HTR4 IFFO2 IGF2R INO80D IRS1 ITPRIPL2 KIF5A KMT2A KPNA1 KPNA3 LATS2 LCOR LGI2 LPGAT1 LUZP1 MAFK MAP3K13 MAP3K9 MAPK9 MAPRE1 MBTPS2 MDM4 MEX3C MMD MTMR3 MYO5A MYO5B NACC2 NF1 NRBP1 NRP2 NTRK2 NUFIP2 ONECUT2 OTUD4 PAFAH1B1 PAFAH1B2 PAG1 PCDH17 PDE3B PDK3 PEAK1 PGM2L1 PHACTR2 PLAG1 PLXNC1 POU2F1 PPM1A PPM1E PSMD7 PTCH1 PTEN PTPN4 QKI RAB10 RAB11FIP1 RAB30 RAP2C RAPH1 RARB RASGEF1B REEP3 RET RGMA RICTOR RLIM RNF111 RNF213 RNF217 ROCK2 RORA SALL1 SCN1A SCN2A SCN8A SEC22C SEC24A SEMA3D SEMA6D SETD3 SH3GLB1 SHOC2 SINHCAF SKIL SLC1A2 SLC25A36 SLC36A1 SLC39A10 SLC4A4 SLC4A8 SMAD1 SMIM13 SNTB2 SNX16 SOBP SOCS6 SON SPRED1 SREK1 SRP72 SSR1 STOX2 STXBP5 TAB3 TAOK1 TBL1XR1 TET3 TFPI2 TGIF2 TLE4 TMCC1 TNRC6B TP53INP1 TRDN TRIP11 UBE2J1 UBE2V1 UBE3C UBN2 UNC5D UNC80 USP31 USP38 WASL WEE1 WNK3 XIRP2 XPR1 YOD1 YTHDC1 ZBTB18 ZBTB20 ZBTB34 ZBTB7A ZC3H12C ZCCHC2 ZDHHC21 ZFHX4 ZMAT3 ZNF264 ZNF275 ZNF362 ZNF367
Column: IANN_A_2567609_SM6426.docx-1-Symbol; IANN_A_2567609_SM6426.docx-1-Ensembl_ID

Genes (64): AAK1 ADGRL3 AMER2 APC APLP2 ARID1A BTAF1 CAPRIN1 CD34 CDK19 CNOT2 DENND1B DGKH EDIL3 EML4 ENTPD1 FAM222B FAM227A FECH FMN1 FOXN3 FXR1 GABRA4 GAN GLIPR1 HECTD2 KCNN3 KCNS1 KDM7A L3MBTL3 LPP MAN1A2 MECP2 METTL8 NETO1 NFAT5 NR5A2 OTULINL PAX5 PDE5A POU3F3 PPM1L PTPRF RBPJ RC3H1 RCOR1 RNGTT SEC62 SENP6 SLC24A2 SORT1 SRGAP2 SS18 SV2B TET2 TGFB2 TMEM108 TRABD2B TRDMT1 TRIP12 UBR3 ZEB2 ZNF507 ZNF644
Column: IANN_A_2567609_SM6426.docx-2-hgnc_symbol; IANN_A_2567609_SM6426.docx-2-ensembl_gene_id

Genes (225): AAK1 ABHD2 ACSL4 ACTR1A ACVR2B ADAM10 ADAMTS3 ADAMTS5 ADGRL3 AK4 AMER2 ANKIB1 APC APLP2 APP ARMC8 ATXN1L BCL11B BRWD1 BTG2 CAAP1 CACNB4 CAPRIN1 CARNMT1 CCNT2 CD34 CDC37L1 CDC42SE2 CDK19 CHD9 CHIC1 CMTM4 CNOT2 CNOT6L CPEB2 CPEB3 CPSF6 CREBRF DAZAP2 DCUN1D1 DENND1B DENND6A DGKH DIXDC1 DLGAP1 DMTF1 DPP8 EDIL3 EIF5A2 ELAVL2 ELK4 ELL2 EML4 ENTPD1 EPHA7 ETNK1 EZH1 FAM199X FAM227A FAM91A1 FAT4 FBXO33 FECH FMN1 FNDC3B FOXN3 FRS2 FXR1 GABRA1 GABRA4 GLCE GLIPR1 GOLGA1 GOLGA4 GXYLT1 HECTD2 HIPK2 HIPK3 IFFO2 INO80D ITPRIPL2 KCNN3 KCNS1 KDM7A KIF5A KMT2A KPNA1 KPNA3 L3MBTL3 LATS2 LGI2 LPGAT1 LPP MAFK MAN1A2 MAP3K13 MAP3K9 MAPK9 MAPRE1 MBTPS2 MDM4 MECP2 MEX3C MMD MTMR3 MYO5B NETO1 NF1 NRBP1 NRP2 NTRK2 ONECUT2 OTUD4 PAFAH1B1 PAFAH1B2 PAG1 PAX5 PCDH17 PDE5A PDK3 PEAK1 PGM2L1 PHACTR2 PLAG1 PLXNC1 POU2F1 POU3F3 PPM1A PPM1E PSMD7 PTCH1 PTEN PTPN4 PTPRF QKI RAB10 RAB30 RAP2C RAPH1 RASGEF1B RBPJ RC3H1 REEP3 RET RGMA RICTOR RLIM RNF111 RNF213 RNF217 RNGTT ROCK2 RORA SCN1A SCN2A SEC22C SEC24A SEC62 SEMA3D SEMA6D SENP6 SETD3 SH3GLB1 SHOC2 SINHCAF SKIL SLC1A2 SLC24A2 SLC25A36 SLC39A10 SLC4A4 SLC4A8 SMAD1 SNTB2 SNX16 SOBP SOCS6 SON SORT1 SPRED1 SREK1 SRGAP2 SRP72 SSR1 STOX2 SV2B TAB3 TBL1XR1 TET2 TET3 TLE4 TMCC1 TNRC6B TP53INP1 TRABD2B TRDMT1 TRDN TRIP11 TRIP12 UBE2J1 UBE2V1 UBE3C UBN2 UNC5D UNC80 USP31 USP38 WASL WEE1 WNK3 XPR1 YOD1 YTHDC1 ZBTB18 ZBTB20 ZBTB34 ZBTB7A ZC3H12C ZCCHC2 ZDHHC21 ZEB2 ZFHX4 ZMAT3 ZNF362 ZNF507
Column: IANN_A_2567609_SM6426.docx-3-Gene

Paper: PMC12604137
